Paper: PMC5992813
Gene lists read by software from the paper's tables and supplementary files (Rummagene). Names were converted to human gene symbols, whatever the organism studied; row order is not kept.

Column: 13075_2018_1611_MOESM1_ESM.docx-0-Unnamed_0
Caption: a chemotactic system that controls the migratory patterns and positioning of all immune cells [**1**]  Table S1. Mean fluorescence intensity and percentage of positive cells for each chemokine receptor on PB and SF from arthritis patients and healthy controls. (DOCX 16 kb)
Genes (11): ACKR3, CCR1, CCR2, CCR3, CCR4, CCR5, CCR6, CCR7, CXCR2, CXCR4, CXCR5
